Gene lists read by software from the paper's tables and supplementary files (Rummagene). Names were converted to human gene symbols, whatever the organism studied; row order is not kept.

Genes (13): BCOR, BCORL1, BRAF, BRCC3, CALR, CBL, CREB5, CREBBP, CSF1R, CSF3R, CTCF, CUX1, DNMT3A
Column: BJH-205-2487-s001.docx-4-ASXL1

Genes (13): EZH2, FLT3, GATA2, GNAS, GNB1, IDH1, IDH2, JAK2, JAK3, KDM6A, KIT, KMT2A, KRAS
Column: BJH-205-2487-s001.docx-4-ETV6

Genes (13): MYD88, NOTCH1, NPM1, NRAS, PHF6, PIGA, PPM1D, PRPF40B, PTEN, PTPN11, RAD21, RUNX1, SETBP1
Column: BJH-205-2487-s001.docx-4-MPL

Genes (13): SF3A1, SF3B1, SMC1A, SMC3, SRSF2, STAG2, STAT3, TET2, TP53, U2AF1, U2AF2, WT1, ZRSR2
Column: BJH-205-2487-s001.docx-4-SF1

Paper: PMC11637732
